Source: Rummagene, which extracts columns of genes from supplementary tables. Genes are given as human symbols even where the study used another organism, and not in the table's order.

Genes (8): TGFBR3, TGFBR1, ACVR1, TGFB1, TGFBR2, ENG, TGFB3, TGFB2
Column: v1.xml-Table_I-Gene_Symbol

Paper: PMC3969743
